Source: Rummagene, which extracts columns of genes from supplementary tables. Genes are given as human symbols even where the study used another organism, and not in the table's order.

Genes (8): ANKK1, APOE, BDNF, COMT, DBH, DRD1, DRD2, WWC1
Column: 41598_2024_Article_76784.nxml-Table_2-Gene

Paper: PMC11511955
